Paper: PMC5620135
Source: Rummagene, which extracts columns of genes from supplementary tables. Genes are given as human symbols even where the study used another organism, and not in the table's order.

Column: oncotarget-08-66769.nxml--vertebrate_specific_domain_combination
Caption: [37], as well as two additional curated data sets [14, 38]. As shown Table **2**  Origins of most recurrent fusions involved genesBCL6CHD7MLLIGH2ETV6NUP98RUNX1PAX5EWSR1TRB2IGL2HMGA2PDGFRBALKETV1RSPO2AKT3RSPO3
Genes (15): ABL1, AFF1, BCR, EML4, FGFR1, KMT2A, MAGI3, MYC, NDRG1, PML, RET, ROS1, SLC34A2, TACC1, TMPRSS2

Column: oncotarget-08-66769.nxml--vertebrate_specific_duplication
Genes (15): AKT3, ALK, BCL6, CHD7, ETV1, ETV6, EWSR1, HMGA2, KMT2A, NUP98, PAX5, PDGFRB, RSPO2, RSPO3, RUNX1

Column: oncotarget-08-66769-s002.docx-0-hgnc_id; oncotarget-08-66769-s002.docx-0-symbol
Caption: < 5.4e-20, hypergeometric test. The 63 CSGFs involved genes are also listed in the **Supplementary Table S3**
Genes (63): ABL1, ACLY, ACTB, ALK, BRAF, CBL, CDH11, CNBP, COL1A1, COL1A2, CREB1, CREB3L1, CREBBP, CTNNB1, DAB2IP, DNAJB1, EP300, ETV4, ETV6, EWSR1, EZR, FGFR1, FHIT, FN1, FOXO1, FOXO3, FOXO4, FUS, GLI1, HMGA2, KRAS, LIFR, MSN, MYB, NCOA4, NDRG1, NF1, NOTCH1, NPM1, NRG1, NTN1, NTRK1, NTRK2, NTRK3, PAX5, PBX1, PDGFB, PPARG, PRKACA, PRKAR1A, PRKCE, PTPRK, RAF1, RET, STAT6, TACC3, TCF7L2, TFE3, TP53, VCL, WT1, YWHAE, YY1
